Paper: PMC6167799
Source: Rummagene, which extracts columns of genes from supplementary tables. Genes are given as human symbols even where the study used another organism, and not in the table's order.

Column: 12864_2018_5092_MOESM1_ESM.xlsx-Table_S7_-_STRING_abbreviations-Abbreviation
Caption: of rainbow trout liver led to the initial identification of 3076 proteins (Additional File **1**)  Table S1. Results from BLASTp of Oncorhynchus mykiss protein sequences against Salmo salar and MaxQuant output after filtering contaminants, reverse sequences, proteins identified by site, and proteins with only 1 peptide for identification (3076 proteins). Table S2. Imputed protein abundance data after implementing all filtering criteria (2433 proteins). Table S3. Full statistical results from the linear model for each of the 2433 proteins included in the analysis. Table S4. Full results for GO Biological Process (GOBP) enrichment analysis. Table S5. Significantly different proteins that contribute to each significant GOBP term. Table S6. Significantly different proteins that contribute to each significant GO slim term. Table S7. Abbreviations and proteins annotations from STRING. (XLSX 3388 kb)
Genes (98): A2M, ABCA1, ABCC2, ACTC1, AFMID, AGT, ALB, ANGPTL1, APEX1, APOA4, APOB, ASAH1, ASTL, ATP5MF, BAIAP2, BSG, BTF3L4, C1QL2, C1QL4, C3, C4A, C4B, C4BPA, C5, CALR, CALU, CBLN2, CES2, CFB, CLEC4E, CLPP, COMTD1, CP, CRP, DDX3X, DDX5, DMAC2L, DNAJB11, DPY19L1, DYNLL2, EIF1B, EIF2B5, ENO1, FAM234A, FHIP2A, FTH1, FURIN, GOLPH3, GSTK1, GUSB, H2AX, HMGB3, HP, HPN, HSP90B1, HSPA5, HYOU1, IDH1, ITIH2, ITIH4, LECT2, LRG1, MAN1B1, MAN1C1, MAP1LC3A, MFAP4, MPO, NCBP1, NCEH1, NFASC, NFKB2, NPC1, NUCB2, PCYT2, PECR, PITPNB, POR, PSMD5, PTER, PTPN1, RMDN3, RPL28, SCARB2, SEC22A, SEC23A, SIL1, SLC26A5, SQSTM1, STEAP4, TDO2, TFRC, THOP1, TM9SF2, TMED9, TMEM214, TPP1, TXNDC5, WDR11
